Paper: PMC12234676
Source: Rummagene, which extracts columns of genes from supplementary tables. Genes are given as human symbols even where the study used another organism, and not in the table's order.

Column: 41467_2025_60884_MOESM1_ESM.pdf-15-Genes
Genes (34): ASXL1 BRAF CALR CBL CCND2 CEBPA CSF3R CUX1 DNMT3A ETV6 EZH2 FLT3 HRAS IDH1 IDH2 IKZF1 JAK2 KIT KRAS MPL NFE2 NPM1 NRAS PTPN11 RUNX1 SETBP1 SF3B1 SH2B3 SRSF2 TET2 TP53 U2AF1 WT1 ZRSR2
